Paper: PMC4021135
Gene lists read by software from the paper's tables and supplementary files (Rummagene). Names were converted to human gene symbols, whatever the organism studied; row order is not kept.

Column: fimmu-05-00199.nxml--Unnamed_0
Genes (5): CD86 CD80 CD83 CD40 TNFRSF4
